Paper: PMC4930128
Source: Rummagene, which extracts columns of genes from supplementary tables. Genes are given as human symbols even where the study used another organism, and not in the table's order.

Column: tp2015151a.nxml--Human_gene; tp2015151a.nxml--Gene
Caption: PGC samples to see single-nucleotide polymorphism association results from the PGC schizophrenia GWAS27 (see **Table 3**)  Association of differentially expressed genes with schizophrenia in the PGC sampleSF3B1FOXP1DLG2VGLL4ROBO1AKAP5PALM2SMAD2CAMK4PRDM5SMURF2CUL5ARSG/WIPI1SPATA6TSLPMIA3ALBADAMTS1KRT18FOXJ1
Genes (19): ADAMTS1 AKAP5 ALB CAMK4 CUL5 DLG2 FOXJ1 FOXP1 KRT18 MIA3 PALM2AKAP2 PRDM5 ROBO1 SF3B1 SMAD2 SMURF2 SPATA6 TSLP VGLL4
